Paper: PMC11813752
Gene lists read by software from the paper's tables and supplementary files (Rummagene). Names were converted to human gene symbols, whatever the organism studied; row order is not kept.

Column: fphar-16-1510372.nxml-TABLE_1-Gene
Genes (6): CD68 GAPDH IL6 MAP2 MRC1 RPS18
